Paper: PMC9065104
Source: Rummagene, which extracts columns of genes from supplementary tables. Genes are given as human symbols even where the study used another organism, and not in the table's order.

Column: 41598_2022_11085_MOESM1_ESM.docx-4-Symbol
Caption: correlated with stable hydrogel formation. The DNA content following implementation of the Optimized protocol (0.**1**)  Supplementary Information
Genes (7): CHGA, UCN3, ARX, GCG, SST, NKX6-1, INS
